Gene lists read by software from the paper's tables and supplementary files (Rummagene). Names were converted to human gene symbols, whatever the organism studied; row order is not kept.

Genes (145): ADM AKAP12 ANGPTL4 ANP32B APOL1 ASPM AURKA BIRC3 BIRC5 BUB1B CACNA2D2 CAMSAP2 CCNA2 CCNB1 CCNB2 CD40LG CDC20 CDC25C CDK1 CDKN3 CENPE CENPF CEP55 CHEK1 CPSF2 CTSL CYCS CYP17A1 DEPDC1 DLGAP5 DUT ECT2 EHBP1 EIF4G1 ERLIN1 ERRFI1 EXO1 FANCI FCRL1 FEN1 FKBP9 FLNC FOSL1 FOXM1 FUT4 GNG7 GTSE1 H2AZ1 HJURP HMGA1 HMMR HNRNPR IARS2 IL1R2 ITGA5 ITGA6 JAG1 KIF11 KIF14 KIF18A KIF23 KIF4A KLRB1 KRT6A KRT6B KRT6C KRT8 KYNU LAMB1 LAMC1 LAMC2 LINGO2 LOXL2 LPGAT1 LYAR MAD2L1 MAP4K4 MKI67 MS4A1 MTHFD1 MYO1E NCAPD2 NCAPG NDC80 NEIL3 NEK2 NUSAP1 OIP5 PA2G4 PABPC1 PAICS PBK PFKP PFN1 PGAM1 PGM2 PKM PKP2 PLEK2 PLK1 PLOD2 PMEPA1 PRC1 PSMD12 PSMD2 PTTG1 PXN PYGB RAB10 RAC1 RGS20 RHOF RIPK2 RRM2 S100A10 SEMA4B SFTPB SHC1 SHCBP1 SKA1 SLC16A1 SLC2A1 SMC2 SMOX SMS SNRPE SPC25 STAP1 TACC3 TAX1BP3 TEAD4 TGIF1 TK1 TNFRSF1A TNS4 TPI1 TPX2 UQCRB VDAC1 VEGFC WDHD1 XCR1 XRCC6 ZC3H15 ZNF185
Column: aging-12-102814-s001..docx-0-Gene
Caption: compiled, 433 of which were significantly associated with overall survival (all FDR < 0.05; **Supplementary Table 1**)

Genes (143): ACTL6A ACTN1 ADA ADAM9 AMPD1 ANP32E APOL2 ARHGDIA ATAD2 ATP8A1 AURKB BCL2L1 BLK C11orf21 C11orf24 CCR2 CCR6 CCT5 CD19 CD1C CDC45 CDC6 CDCA4 CDK5R1 CEBPB CENPA CENPN CHPF CISH CLEC3B COL1A2 COL4A1 COPS8 CSNK1A1 CTNNA1 DNAJC10 DRP2 DSCC1 EFHD2 EFNA5 EGLN3 ELAPOR1 ENO1 EPHA2 ERCC6L ESPL1 FARSB FBXO28 FDPS FUBP1 FUBP3 GRAMD1B H2BC12 HMGB1 HNRNPA2B1 HPGDS HS3ST2 HSPA1A HSPA5 IL2 KIF2C LAMA3 LMNB1 LMNB2 LY9 MAGOHB MAL MAP2K3 MAPK6 MCM10 MCM4 MCM5 MELK MMP14 MRPL12 MSMO1 MYBL2 NAA50 NCAPG2 NCAPH NCR3 NIBAN3 NLRP1 NMI NUDT15 NUP88 PAK2 PDLIM5 PDLIM7 PGD PLAUR PLEKHG3 PLK4 PLSCR1 POLE2 PPP3CA PPP6R1 PSMD14 PYGL RAB11A RACGAP1 RHOC RND3 RNPEP RTN4 S100A11 S100P SAMD9 SERPINB7 SERPINE1 SIGLEC6 SLC18A2 SLC7A5 SMAD3 SNRPA1 TAP2 TLR10 TM4SF1 TMEM106B TMEM130 TMPO TNFRSF13B TNFRSF6B TNNC2 TOMM40 TOP2A TPM3 TSPAN32 TTK TUBA4A TUBB6 UAP1 UBE2C VCL VIPR1 VPS18 VTA1 WSB2 WWP1 YBX3 ZNF207 ZWILCH ZWINT
Column: aging-12-102814-s001..docx-0-Gene_1
Caption: compiled, 433 of which were significantly associated with overall survival (all FDR < 0.05; **Supplementary Table 1**)

Genes (142): ACAP1 ADAR ADH1A ADH1B AIMP2 AMFR ANKRD55 APBB2 ATP13A4 BACH1 BAK1 BCCIP BLVRB BRIP1 BSG CAV1 CCDC91 CD160 CD1B CD1D CD1E CD302 CD5 CD79A CD79B CHMP2A CKAP2 COL1A1 COL4A3 COL6A1 CR2 CSNK2A1 CTSG CYFIP1 DCBLD2 DHFR DHRS7 DHX32 DNAJB1 DNASE1L3 DNASE2B DSP DUSP5 EEF1E1 EPHX1 FBXO5 FCER2 FCRL2 FCRLA FERMT2 G6PC1 GGH GINS1 GJB5 HLA-DOB HPCAL1 HSPA1B IGFBP3 IL11 IL16 IMP4 JAK1 JUP KIF15 KIR2DL3 KRR1 LDHB LILRA4 LPCAT4 LSM4 MAFF MAP2K1 MAP4 MAPRE1 MARCKS MET MICAL3 MRPL37 MRPS16 MS4A2 MXD1 NFE2L3 NID1 NLN NME1 NOP16 NUDT1 NUP107 OAS3 OSBPL10 P4HA2 PAK1 PARP1 PARPBP PAX5 PDHX PDXK PHKA1 PICALM PITPNC1 PPIC PSMD4 PTGDS PTPN12 RAD21 RAD51AP1 RAD54B RALGPS2 RASGRP2 RELB RGS13 RMDN1 RPS2 RTN3 RUVBL1 SCD SDCBP SELENBP1 SIAH2 SLAMF1 SLC39A14 SNRPA SNRPD1 SOD2 SPIB SQLE SRM TAF2 TASL TGFBR1 TIMP1 TIPIN TJP1 TPM2 TRA2B TRAF3IP3 UBE2L3 UMPS VCF1 YME1L1 ZIC2 ZNF598
Column: aging-12-102814-s001..docx-0-Gene_2
Caption: compiled, 433 of which were significantly associated with overall survival (all FDR < 0.05; **Supplementary Table 1**)

Paper: PMC7066911
